Paper: PMC8607813
Gene lists read by software from the paper's tables and supplementary files (Rummagene). Names were converted to human gene symbols, whatever the organism studied; row order is not kept.

Column: Data_Sheet_2.doc-5-Table_S6_Details_of_differentially_expressed_genes_between_H_group_and_L_group
Caption: 72% and < 50%, respectively. Detailed information about the eight boars is shown in **Supplementary Table 1**  Supplementary Tables 1–8 mentioned in this study  Click here for additional data file
Genes (89): ATF7IP2 MCCD1 SCCPDH CCDC158 RNASE10 CMTM2 SMC1B GPX6 MBNL3 SYCP2 SYCE1 TIA1 ACRBP ETNPPL CNTLN DRC1 UTRN NUP210L LRRC49 ZKSCAN8 EYA3 LRPAP1 DKKL1 TFAM DNAAF1 ANKRD35 SPATA1 FAM76A DOCK11 AKAP12 PIWIL1 KPNA6 LRRIQ1 CCDC88A CCDC39 SLC39A10 CYB5B CFAP45 KIAA1328 SLC2A5 CLGN MRPS34 PRPS2 NEK2 SLC17A2 LDHC CCDC18 DDIT4L COX7A2 UBAP2L KANSL1L PPL PTPN20 REXO5 GGN CCDC66 TLR7 SMARCD3 C14orf39 CRABP2 FBXL17 MAN2B2 MED10 NFIX LY6G5C RBM46 SYNGR4 PGAM2 DEFB124 CCDC148 SRD5A2 DEFB127 COMP RXYLT1 TTC6 CEP164 BBOF1 GPX5 DCAKD CCT6B ANGPT1 ZC2HC1C CST11 ADA CCDC178 TXNRD1 CIAO2B PVALB DNAI4

Column: Data_Sheet_2.doc-7-Table_S8_Details_of_differentially_expressed_proteins_between_H_group_and_L_group_1
Caption: 72% and < 50%, respectively. Detailed information about the eight boars is shown in **Supplementary Table 1**  Supplementary Tables 1–8 mentioned in this study  Click here for additional data file
Genes (68): CLDN7 SORBS2 CTTN HRAS NHLRC2 ALB EPCAM HEG1 RHOF SCARB1 HGS CC2D1B ADGRG6 GIPC1 TOM1L2 THOP1 CLCA1 ITGA2 DKK3 NAPRT ANPEP INCA1 LY6G5C UBC MS4A14 PSMA2 PLCD1 CTSL IL1R1 NDRG1 UTRN LIPI GNG12 BSG ADAM7 GLUL ESPN MVB12A GGT1 LRRC47 CTNNA1 DLGAP4 TMPRSS12 SELENBP1 TIMP1 ACLY CSNK2A1 SERBP1 ITM2B PPIL3 MYO6 TFPI2 P4HB PHACTR4 CLMN RAB34 TACSTD2 CD36 TFG ADAM28 CAB39 SPHK1 AHNAK SMS MAN2C1 CNGB3 GC BAG5
